Source: Rummagene, which extracts columns of genes from supplementary tables. Genes are given as human symbols even where the study used another organism, and not in the table's order.

Genes (19): VCAM1, TPM4, KRT77, PIGR, APOA4, CP, CFHR2, THBS1, CDHR2, ALG1, KRT5, ICAM1, KALRN, LAMP2, ITIH3, HGFAC, F10, C2, IPMK
Column: cjc-39-11-1191.nxml--Unnamed_1
Caption: 分别从血清和血清外泌体两组样本中筛选HC与iCCA组的差异表达蛋白质。根据FC值和P值两个参数进行差异蛋白质筛选,在血清样本中(见图5a), iCCA组相对于HC组有15个上调和8个下调的蛋白质(见**表2**)  基于血清和血清外泌体样本的HC与iCCA组的差异蛋白质FC(iCCA/HC)VWFSERPINA1IGHA2PIGRPZPCFHR2SERPINA3ORM1ANPEPACTA1PPBPKRT17LTBP1SBSNADH1ACPN2FBN1LRG1FLGCD14MARCOFTLFLNAPSMA5ACTN1DMBT1GLIPR2RELNPOSTNPDIA3PSMA7ZNF550CAVIN2IGHG4GSNAPOA4ECM1PROCTHBS4IGHV4-4TNXBIGHV1-69DHGFACKRT32IGHV1-69-2IGKV1D-8COL6A1ZNF57ZDHHC15CCINZNF649

Genes (46): ACTN1, CFHR2, CAVIN2, CD14, CPN2, THBS4, GLIPR2, PIGR, KRT17, SERPINA3, SERPINA1, TNXB, COL6A1, PDIA3, RELN, ZNF550, ZNF57, ADH1A, SBSN, FLNA, FTL, PZP, APOA4, PPBP, ZDHHC15, HGFAC, ECM1, ZNF649, KRT32, PSMA5, ANPEP, DMBT1, LTBP1, POSTN, FBN1, FLG, PROC, CCIN, LRG1, VWF, PSMA7, MARCO, LOC102724971, ACTA1, ORM1, GSN
Column: cjc-39-11-1191.nxml--Unnamed_6

Paper: PMC9404187
